Paper: PMC12685885 (part 2 of 13)
Source: Rummagene, which extracts columns of genes from supplementary tables. Genes are given as human symbols even where the study used another organism, and not in the table's order.

Column: Table1.xlsx-Table_S9-Barnett_PanTissue_pericytes
Genes (477): A1BG, ABCA1, ABCA5, ABCA8, ABCC9, ACE2, ACHE, ACSS3, ACTA2, ADA, ADAMTS12, ADAMTS2, ADAMTS4, ADAMTSL3, ADAP2, ADCY3, ADCY6, ADGRA2, ADGRD1, ADISSP, ADRA2A, ADRA2B, AGAP1, AGAP2, AGT, AGTR1, AJUBA, ANO1, ANXA6, AOC3, APCDD1, APOBEC3C, APOD, APOE, ARHGAP10, ARHGAP15, ARHGAP42, ARHGAP6, ARHGDIB, ARHGEF17, ARHGEF25, ASAH1, ASPN, ATIC, ATP1B2, AVPR1A, AXL, B3GAT2, BAG2, BATF3, BCL2, BGN, BMP1, BMP5, BST1, C11orf96, C1R, C1S, C5orf15, CACNA1D, CACNA1H, CALD1, CAMK2N1, CBFA2T3, CBLN1, CCDC102B, CCDC184, CCDC74A, CCDC80, CCL8, CCR10, CD163L1, CD248, CD276, CD38, CD44, CD63, CDH6, CEBPB, CERCAM, CERS6, CFD, CHCHD10, CHN1, CHPF, CHRD, CHST2, CLEC11A, CLMN, CNGA1, CNR1, CNTN4, COL18A1, COL1A1, COL1A2, COL21A1, COL25A1, COL27A1, COL3A1, COL4A1, COL4A2, COL5A1, COL5A2, COL5A3, COL6A1, COL6A2, COL6A3, COLEC11, COX4I2, COXFA4L2, CPE, CPM, CPQ, CPXM1, CRISPLD2, CRMP1, CSPG4, CST3, CTSC, CTSK, CYGB, CYRIA, CYSLTR2, CYTH3, DAAM2, DCBLD1, DCN, DDR2, DENND2A, DKK1, DLX5, DNAJC12, DPY19L2, DTX3, DUSP14, DZIP1, EBF2, ECM1, ECM2, EDNRA, EDNRB, EFEMP2, EFHC1, EFHD1, EGFL6, EGFLAM, EMILIN1, EMILIN2, EMX2, ENPEP, ENPP1, ENTPD2, EPB41L1, EPHA3, EPHB6, EPHX1, EPOR, EPS8, EPS8L1, ESR1, EZR, F10, F3, FABP4, FADS2, FAM13C, FAM162B, FAT1, FBLIM1, FBLN1, FBXO17, FGF13, FGF7, FHL2, FHL3, FHL5, FIGN, FILIP1L, FJX1, FKBP10, FKBP7, FOXS1, FRMD3, FSTL3, FXYD1, G0S2, GAS6, GBGT1, GDF11, GEM, GGT5, GJA4, GJC1, GLIPR2, GPAT2, GPC1, GPC3, GPM6B, GPR176, GPRIN3, GPX7, GPX8, GSTM3, GUCY1A1, GUCY1A2, GUCY1B1, H2AJ, HAND2, HAPLN2, HBA1, HBA2, HBG2, HDDC2, HES4, HEYL, HGF, HIC1, HIGD1B, HMOX2, HNMT, HOPX, HOXA10, HOXA11, HRC, HSPA12A, HSPB2, HTR1F, IGFBP1, IGFBP2, IGFBP5, IGFBP6, IGFBP7, IMPA2, INAFM1, INKA2, INPP4B, ISG15, ISLR, ISYNA1, ITGA4, ITGA7, ITM2C, KCNE4, KCNJ8, KCNK17, KCNK3, KCNS3, KDELR3, KIRREL1, KLHDC8B, KLHL23, LAMA4, LAMB1, LAMC3, LAPTM4A, LDB3, LDHB, LGALS1, LGALS3BP, LGI4, LHFPL6, LIN7A, LOXL1, LOXL2, LPL, LRCH4, LRP1, LRRC17, LUM, LURAP1L, LZTS1, MAMDC2, MAP1A, MAP1B, MAP1LC3A, MAP9, MAPRE3, MAPT, MDH1, MDK, MEIS1, MEIS3, MFGE8, MGP, MMP11, MMP14, MMP19, MMP2, MOCS1, MRGPRF, MSC, MT1F, MT2A, MTHFD2, MUC3A, MXRA8, MYL9, MYO1B, NCK2, NCKAP5, NDN, NDRG2, NFASC, NFATC4, NGF, NGFR, NID1, NID2, NIT2, NOTCH3, NPM3, NPTX2, NR1H3, NR2F2, NT5C, NT5DC2, NUDT1, OAZ2, ODAD3, OLFM2, OLFML1, OLFML2B, OLFML3, OSR2, P2RY14, P3H3, P3H4, PACSIN2, PACSIN3, PAEP, PAG1, PAMR1, PARM1, PCDH18, PCOLCE, PCSK1N, PDE1A, PDE1B, PDE8B, PDGFRB, PDZD2, PGF, PHLDA1, PI15, PIP5K1B, PKDCC, PLA2G5, PLAC9, PLCE1, PLCL1, PLEKHA4, PLEKHA5, PLEKHG3, PLEKHH2, PLEKHH3, PLOD1, PLXDC1, PMEPA1, PMM1, PNMA1, PPP1R14A, PRKG1, PRR16, PRRT2, PRRX1, PTEN, PTGDR2, PTGER3, PTGIR, PTH1R, PTK7, PTN, PTP4A3, PTPN13, QPRT, RAB23, RAB31, RAB34, RAB6B, RALGPS2, RARRES2, RASD1, RASD2, RASGRP2, RASL12, RASSF4, RCN3, REM1, REN, RERG, RGL3, RGMA, RGS10, RGS5, RHOBTB3, RIPOR3, RNF152, RPL13A, RUNX1, S1PR3, SCG5, SCGN, SCN4B, SCN7A, SDC2, SELENBP1, SEMA4B, SEMA5A, SEMA5B, SERPINF1, SERPING1, SEZ6L2, SGCE, SGIP1, SH3KBP1, SHMT2, SLC12A2, SLC16A12, SLC25A6, SLC2A4, SLC35B2, SLC39A6, SLC7A2, SLIT3, SMARCD3, SMIM3, SMOC2, SMPDL3A, SMTNL2, SNAI2, SOD3, SPARC, SPON2, SPRED1, SPRY2, SSTR2, STEAP4, STK39, SYDE1, SYNGR1, TAGLN, TBX2, TCEAL7, TCF21, TENT5A, TESC, TGFB1I1, TGFB3, TGFBI, THBS4, THY1, TIMP1, TMC4, TMEM119, TMEM45A, TMEM74B, TMEM98, TNFRSF21, TPM2, TPPP3, TRIP6, TRPC4, TRPC6, TRPV2, TSKU, TTYH1, TUBA1A, TWIST1, TWIST2, UBA2, VASN, VSTM4, WNT6, ZEB2, ZNF385A, ZNF516, ZNF90

Column: Table1.xlsx-Table_S9-Barnett_PanTissue_pul_pc
Genes (396): A1BG, A2M, ABCC9, ACTA2, ADAM9, ADAMTS2, ADAMTSL3, ADAP2, ADARB2, ADCY3, ADGRA2, ADGRD1, ADGRE5, ADGRG6, ADH1B, ADI1, ADRA1D, AEBP1, AFF2, AGAP1, AGTR1, ANKRD44, ANO6, ANXA6, AOC3, APOE, ARHGAP10, ARHGAP42, ARHGAP6, ARHGDIB, ARHGEF17, AXL, BASP1, BATF3, BGN, BMPER, BNIP3L, C12orf57, C14orf132, C1R, C1S, CACNA1D, CACNA1H, CADM1, CALD1, CAMK2N1, CBFA2T3, CCDC102B, CCDC68, CCND2, CD248, CD4, CDH19, CDH6, CEBPD, CERS6, CFH, CHN1, CHPT1, CHRD, CHST2, CHST3, CITED2, CLEC11A, CLIP3, CLMN, CNN2, CNTN4, COL12A1, COL18A1, COL1A1, COL1A2, COL3A1, COL4A1, COL4A2, COL5A1, COL5A2, COL5A3, COL6A1, COL6A2, COL6A3, COX4I2, COXFA4L2, CPM, CPQ, CRISPLD2, CRMP1, CRTC3, CSPG4, CST3, CTDSPL, CTSC, CYBA, CYRIA, CYTH3, DAAM2, DCN, DCXR, DDR2, DENND2A, DENND2B, DGKG, DGKH, DKK3, DOK6, DPYSL2, DSE, DSEL, DST, DTX3, DUSP4, ECM1, EDIL3, EDNRA, EFEMP1, EFEMP2, EGFL6, EHD2, EMILIN1, EPB41L1, EPS8, EPS8L1, ERGIC3, ETV1, ETV5, EXOG, EZR, F10, F2R, F3, FAM13C, FAM162B, FARP1, FASN, FAT1, FBLIM1, FERMT2, FGFR4, FHL2, FHL5, FILIP1L, FKBP11, FKBP5, FLNA, FOXF1, FOXF2, FOXO3, FOXS1, FRMD4B, FSTL1, FSTL3, FXYD1, FZD1, GADD45G, GAS6, GJA4, GJC1, GPC4, GPM6B, GPR20, GPX3, GRAMD2B, GRK5, GSTM3, GUCY1A2, GUCY1B1, H2AJ, HACD4, HES4, HEYL, HGF, HIGD1B, HMOX2, HOXA5, HRH2, HSPA2, IGFBP2, IGFBP7, IMPA2, INAFM1, INKA2, INMT, INPP4B, IRS2, ISYNA1, ITGA1, ITGA4, ITM2C, JADE1, KCNJ8, KCNK17, KCNK3, KIAA0040, KIRREL1, KLHL23, KLHL42, LAMA2, LAMA4, LAMB1, LAMC3, LDHB, LGALS1, LGALS3BP, LGI4, LHFPL6, LIN7A, LMCD1, LMOD1, LPAR1, LPL, LRCH2, LRCOL1, LRP1, LTBP2, LTBP4, LUM, LURAP1L, LZTS1, MAP1B, MAP1LC3A, MAP4K3, MASP1, MATN3, MCTP2, MDK, MEST, MFAP2, MMP2, MMP23B, MOB3B, MOCS1, MT1A, MT1E, MT1F, MT1M, MT1X, MT2A, MXRA8, MYL9, MYLK, MYO10, MYO1B, NBPF14, NCALD, NCK2, NCKAP5, NCKIPSD, NDN, NDNF, NDRG1, NDUFB11, NEXN, NFATC4, NICOL1, NID1, NKD1, NME4, NOTCH2, NOTCH3, NR2F1, NRCAM, NT5C, NT5DC2, OBSCN, OLFM2, OLFML2B, OLFML3, OTULINL, P2RY14, PAG1, PARVA, PAWR, PCDH18, PCOLCE, PDE5A, PDE8B, PDGFRB, PDZD2, PEAR1, PERP, PHLDA1, PHLDB1, PIK3R1, PKNOX2, PLAC9, PLCB1, PLCE1, PLEKHA2, PLEKHA5, PLEKHH2, PLOD1, PLTP, PLXDC1, PMP22, PPDPF, PPIB, PPP1R14A, PRELP, PRKAR2B, PRKCB, PRKG1, PRR16, PTEN, PTGIR, PTH1R, PTK7, PTN, PTPRD, RAB8B, RAPH1, RARRES2, RASL12, RERG, RFTN1, RGN, RGS11, RGS5, RHBDF1, RHOBTB3, RIMS3, RND3, RNF152, RRAD, RUNX1, S1PR2, SCARA5, SCGB1A1, SCN7A, SDC2, SEMA4B, SEMA5A, SEMA6D, SERPING1, SGCA, SGCE, SGIP1, SH3KBP1, SLC4A4, SLC6A9, SLIT3, SMARCD3, SMIM3, SOD3, SORT1, SPARC, SPON1, SPON2, SPRY4, SSC5D, STARD9, STXBP4, SYDE1, SYNM, SYTL2, TACC1, TAGLN, TBX2, TBX3, TBX4, TBX5, TCF21, TEAD1, TENT5A, TESC, TFPI, TGFB1I1, THBS1, THY1, TIMP1, TMEM106C, TMEM204, TMEM74B, TNFRSF21, TNS3, TPM2, TPPP3, TRIB2, TRPC4, TRPC6, TRPV2, TSPAN3, TSPAN8, TSPYL2, UBALD1, UXS1, VAMP8, VASN, VCAN, VCL, VSNL1, VSTM4, WFDC1, WLS, ZBTB38, ZEB2, ZNF580

Column: Table1.xlsx-Table_S9-Barnett_PanTissue_pul_smc
Genes (400): ABCC9, ACTA2, ACTB, ACTG1, ACTG2, ACTN1, ACTN4, ADAM33, ADAM9, ADAMTS1, ADAMTS10, ADARB1, ADCY3, ADCY5, ADGRA2, ADGRL3, ADH1B, ADH5, ADI1, ADRA1D, AEBP1, ALDH2, ANGPT1, ANO6, ANTXR1, ANXA6, AOC3, APOE, ARHGAP1, ARHGAP10, ARHGAP15, ARHGAP42, ARHGAP6, ARHGDIB, ARHGEF17, ARHGEF25, ARID5B, ARL3, ASAH1, ASPN, ATF3, AXL, B3GALNT2, BCL6, BGN, BMPR1A, BNIP3L, BTG2, C11orf96, C12orf75, C1QTNF7, C1R, C1S, CAB39L, CABIN1, CACNA1H, CALD1, CAMK2G, CAMK2N1, CAVIN3, CBR1, CBX6, CCDC102B, CCDC107, CCDC80, CCND2, CD302, CD4, CDC37L1, CDH13, CDH6, CEBPB, CFH, CFL2, CHN1, CHPT1, CHRD, CITED2, CITED4, CKB, CNN1, CNN2, CNTN4, COL12A1, COL14A1, COL1A1, COL1A2, COL21A1, COL3A1, COL4A1, COL4A2, COL5A2, COL6A1, COL6A2, COMT, COX4I2, COXFA4, CPED1, CPQ, CREB5, CRIM1, CRISPLD2, CRYAB, CSRP1, CSRP2, CST3, CTSC, CTSF, CYFIP2, DACT3, DCN, DCXR, DDR2, DEGS1, DENND2B, DES, DIXDC1, DKK3, DMD, DNAJB4, DSE, DSEL, DST, DSTN, EBF1, ECM1, EDIL3, EDNRA, EDNRB, EFEMP2, EFHD1, EGFL6, ELL2, ELN, EMILIN1, EMP3, ENAH, EPS8, ERRFI1, EZR, F10, F3, FADS3, FAM13C, FBLIM1, FBXO17, FERMT2, FGFR4, FHL1, FHL2, FHL5, FILIP1L, FLNA, FMO2, FMOD, FN1, FOXC2, FOXS1, FRZB, FST, FSTL1, FSTL3, FXYD1, GEM, GJA4, GJC1, GLIPR2, GPM6B, GPX3, GRAMD2B, GRP, GSTM3, GUCY1A1, GUCY1A2, GUCY1B1, H2AJ, HACD4, HES4, HEYL, HIGD1B, HNMT, HRH2, HSPA2, HSPB6, HYI, IAH1, ID4, IGFBP5, IGFBP6, IGFBP7, ILK, INAFM1, INMT, INPP4B, IRAG1, ISYNA1, ITGA1, ITGA7, ITIH3, ITM2C, JAG1, JAK2, JPH2, KANK2, KCNJ8, KCNK3, KIAA0040, KLHL23, KRT18, LAMA4, LAMB1, LAMC1, LASP1, LDB3, LGALS1, LGALS3BP, LGI4, LHFPL6, LMCD1, LMOD1, LPP, LRP1, LTBP1, LTBP2, LTBP4, LURAP1L, MAGED2, MAP1B, MAP1LC3A, MAP3K20, MARCKS, MBNL2, MEF2D, MFAP4, MFGE8, MGP, MICAL1, MICAL2, MICU3, MOCS1, MRGPRF, MRPS6, MSRB2, MSRB3, MXRA8, MYADM, MYH10, MYH11, MYL6, MYL9, MYLK, MYO1B, MYO1D, MYOCD, NCALD, NCK2, NDN, NDRG2, NEXN, NFASC, NID1, NKD1, NME4, NOTCH3, NPNT, NR2F1, NR2F2, NT5C, NT5DC2, NTRK3, NUPR1, OLFML2B, PAG1, PALLD, PARM1, PARVA, PAWR, PBXIP1, PCDH18, PCOLCE, PCSK5, PCSK7, PDE3A, PDE4DIP, PDE5A, PDGFA, PDGFRB, PDLIM2, PDLIM3, PDLIM7, PEBP1, PELO, PERP, PFN2, PIK3R1, PKD2, PKIG, PLAC9, PLCE1, PLEKHG3, PLEKHH2, PLTP, PMM1, PMP22, PNMA1, PODN, PPP1CB, PPP1R12A, PPP1R12B, PPP1R14A, PRELP, PRKG1, PRNP, PTGIR, PTH1R, PTK2, RAB34, RARRES2, RASGRP2, RASL11A, RASL12, RBPMS, RCAN2, RERG, RGN, RHOQ, RND3, RNF152, ROCK1, RRAD, RRAS, SAT2, SBDS, SCN7A, SDC2, SDC4, SELENBP1, SELENOM, SEMA5A, SERPING1, SERTAD3, SGCA, SGCE, SH3BGRL, SLIT3, SLMAP, SMIM3, SMOC2, SOD3, SOX6, SPATS2L, SPON2, SPRY1, SSPN, SUN2, SYDE1, SYNPO2, SYTL2, TAGLN, TALDO1, TBX2, TBX3, TCEAL1, TCEAL3, TCEAL4, TCEAL7, TCF21, TGFB1I1, TGFB3, THBS1, TIMP1, TIMP2, TIMP3, TLE2, TLN1, TMEM106C, TMEM98, TMOD1, TNFRSF12A, TNNT2, TNS1, TPM1, TPM2, TPPP3, TRIP6, TRNP1, TRPC6, TSPAN8, TTLL7, TUBA1A, UQCRC1, VASN, VCL, VEGFB, VGLL3, WDR1, WFDC1, ZEB2, ZFHX3, ZNF503

Column: Table1.xlsx-Table_S9-Barnett_PanTissue_SMC
Genes (491): ACTA2, ACTB, ACTG2, ACTN1, ADAMTS1, ADCY3, ADCY5, ADH5, ADI1, ADIRF, AEBP1, AKAP1, AKAP6, ANGPT1, ANGPTL1, ANTXR1, ANXA6, AOC3, ARHGAP10, ARHGAP6, ARHGEF10L, ARHGEF17, ARHGEF25, ARID5B, ARL3, ARPC1A, ASPN, ATF3, ATP1A2, ATP1B2, ATP1B3, ATP2A2, ATXN1, AXL, BAG2, BCAM, BCL6, BGN, BLVRB, BMPR1A, BTG2, C11orf96, C12orf57, C12orf75, C1QTNF1, C1QTNF2, C1orf198, CABIN1, CACNA1C, CACNA1H, CACNA2D1, CACNB2, CALD1, CALM2, CALM3, CAMK2G, CAMK2N1, CAP2, CASQ2, CAVIN3, CBX6, CCDC107, CCDC3, CCND2, CCNI, CD151, CD44, CDH6, CEBPB, CFL2, CHCHD10, CHLSN, CKB, CLIC4, CLMN, CNN1, CNN2, COBLL1, COL12A1, COL14A1, COL18A1, COL1A1, COL1A2, COL3A1, COL6A1, COL6A2, COPRS, COPZ2, CORO1C, COX14, COX20, COX4I2, COXFA4, COXFA4L2, CPE, CPED1, CREB3L2, CRIP1, CRISPLD2, CRTC3, CRYAB, CSDC2, CSPG4, CSRP1, CSRP2, CTDSPL, CTNNA3, CYCS, CYFIP2, DAAM2, DACT3, DBNDD2, DCN, DDR2, DES, DIXDC1, DKK3, DLG2, DMD, DMPK, DSTN, DTNA, DYNLT1, EBF1, ECHDC2, ECM2, EDIL3, EDNRA, EFHD1, EGR1, ELL2, EMD, EMILIN1, ENAH, EPS8, ERRFI1, ESD, FABP3, FADS3, FAM107B, FAT1, FBLIM1, FBXO32, FHL1, FHL5, FILIP1, FILIP1L, FKBP5, FLNA, FN1, FOS, FOXC1, FOXC2, FRY, FRZB, FSTL3, FXYD1, GADD45A, GADD45B, GADD45G, GAMT, GEM, GLIPR1, GMDS, GPC1, GPNMB, GPRC5C, GSTM3, GUCY1A1, GUCY1B1, H2AJ, HABP4, HACD1, HADH, HCFC1R1, HDDC2, HES4, HEXIM1, HEY2, HEYL, HOMER1, HRC, HRH2, HSPA1A, HSPB1, HSPB2, HSPB6, HSPB7, HSPB8, HYI, IAH1, ID4, IER5L, IGFBP5, IGFBP6, IGFBP7, ILK, INAFM1, INHBA, INPP4B, INPP5A, INTS6, IRAG1, IRS2, ISYNA1, ITGA7, ITGA8, ITIH3, ITIH5, ITM2C, ITPR1, JADE1, JAG1, JPH2, KANK2, KANSL1L, KCNA5, KCNAB1, KCNE4, KCNMA1, KCNMB1, KIF13A, KLHL23, LAMC1, LBH, LDAF1, LDB3, LDHB, LGALS1, LGI4, LITAF, LMO4, LMOD1, LPP, LRP1, LRRC10B, LTBP1, MAGED2, MAP1B, MAP3K20, MAP3K7CL, MAP7D3, MAP9, MAPRE2, MARVELD1, MDH1, MEF2D, MFAP4, MFGE8, MGP, MGST3, MICAL1, MICAL2, MOB2, MPP7, MPRIP, MRGPRF, MRPS6, MSRB2, MSRB3, MT-ATP6, MT-CO1, MT-CO2, MT-CO3, MT-CYB, MT-ND1, MT-ND3, MT-ND4, MT1A, MT1E, MT1M, MTHFD2, MUSTN1, MXI1, MXRA8, MYADM, MYH11, MYL6, MYL9, MYLK, MYO1D, MYOCD, MYOM1, NBEAL1, NCS1, NDN, NDUFB7, NDUFB8, NET1, NEXN, NFASC, NFIL3, NME4, NOTCH2, NOTCH3, NPNT, NPTN, NPY1R, NR2F2, NR4A1, NR4A2, NR4A3, NRGN, NRIP2, NT5C3B, NT5DC2, NTF3, NTRK2, NTRK3, NUDT4, NUPR1, OAT, ODC1, OGN, PACSIN2, PALLD, PARM1, PAWR, PBXIP1, PCBD1, PCSK7, PDE1A, PDE3A, PDE4D, PDE4DIP, PDE5A, PDGFA, PDGFRB, PDK3, PDLIM3, PDLIM5, PDLIM7, PDZRN3, PEBP1, PFN2, PGF, PHLDA2, PHLDB2, PHPT1, PIP5K1B, PLAC9, PLCE1, PLCL1, PLEKHO1, PLN, PLP2, PMEPA1, PMM1, PMVK, PNMA1, PPM1L, PPP1CB, PPP1R12A, PPP1R12B, PPP1R12C, PPP1R14A, PPP1R3C, PRELP, PRKG1, PRRX1, PRUNE2, PTEN, PTK2, PTN, PTP4A3, PTPRG, RAB31, RAB34, RAMP1, RARRES2, RASGRP2, RASL11A, RASL12, RASSF3, RBBP7, RBFOX2, RBM24, RBPMS, RBPMS2, RCAN2, RERG, RERGL, RGS16, RGS5, RGS6, RHOB, RHOQ, RND3, RNF152, ROCK1, RPL10A, RPS10, RRAD, RRAS, RSL24D1, RYR2, S100A4, S100A6, S1PR3, SAMD4A, SBDS, SBSPON, SDC2, SDK1, SELENOM, SERPINI1, SETBP1, SGCA, SH3BGRL, SH3RF3, SIK3, SLC22A3, SLC25A4, SLC38A11, SLC7A2, SLC8A1, SLIT3, SLMAP, SMARCD3, SMIM10, SMOC2, SMTN, SNCG, SNTA1, SOD3, SORBS1, SORBS2, SORT1, SOX5, SOX6, SPEG, SSBP2, SSBP3, SSPN, STK38L, SUN2, SUSD2, SUSD5, SVIL, SYNM, SYNPO2, SYTL2, TAGLN, TBC1D1, TBL1X, TBX18, TBX2, TCEAL3, TEAD3, TENT5B, TGFB1I1, TGFBI, THBS1, THRA, TLN1, TMEM38B, TMEM47, TNFRSF12A, TNS1, TOB1, TOB2, TPM1, TPM2, TRIP6, TSC22D1, TSPAN8, TSPYL2, TTLL7, TWSG1, UBA2, UBE2E2, UGP2, UQCRB, USP2, VASN, VCL, VEGFB, VGLL3, VIM, WDR1, WFDC1, WTIP, YAP1, ZBTB16, ZEB2, ZFAND5, ZFHX3, ZIC1, ZNF331, ZNF703, ZSWIM6

Column: Table1.xlsx-Table_S9-Barnett_PanTissue_smc_pc_intermediate
Genes (486): ABCA1, ABCC9, ACTA2, ACTG2, ADAM33, ADAMTS1, ADAMTS10, ADAMTS2, ADAMTS4, ADAMTS5, ADCY3, ADGRE5, ADGRL3, ADH1B, ADISSP, ADRA2A, ADRA2C, AEBP1, AGT, AGTR1, ALDH1A1, ANGPT1, ANGPTL1, ANGPTL4, ANK2, ANK3, ANO1, ANTXR2, ANXA6, AOC3, APOE, ARHGAP1, ARHGAP10, ARHGAP15, ARHGAP42, ARHGAP6, ARHGEF17, ARHGEF25, ARID5B, ASPN, ATF3, ATP1B2, ATP8B4, AVPR1A, AXL, BAG2, BATF3, BCL6, BGN, C11orf96, C12orf57, C12orf75, C1QTNF1, C1R, C1S, C1orf198, C7, CALD1, CAMK2N1, CBR1, CCDC102B, CCDC71L, CCDC80, CCL19, CCL2, CCL21, CCL26, CCL8, CCND2, CD248, CD44, CDC37L1, CDH6, CEBPB, CEBPD, CERS6, CFD, CFH, CH25H, CHCHD10, CHPF, CHRD, CHRDL1, CHST15, CHSY3, CKB, CLEC11A, CLMN, CLSTN2, CNN1, CNN2, CNR1, CNTN4, COL12A1, COL14A1, COL1A1, COL1A2, COL25A1, COL27A1, COL3A1, COL4A1, COL4A2, COL5A1, COL5A2, COL5A3, COL6A1, COL6A2, COL6A3, COPZ2, CPE, CREB3L2, CRISPLD2, CRLF1, CRYAB, CSF1, CSGALNACT1, CSRNP3, CSRP1, CST3, CTSC, CTSF, CXCL12, CYBRD1, CYFIP2, CYP7B1, DAAM2, DCLK1, DCN, DDR2, DEGS1, DENND2B, DEPP1, DGKG, DMD, DNPH1, DPY19L2, DSE, DTWD1, DTX3, EBF2, ECEL1, ECHDC3, ECM2, EDIL3, EDNRA, EDNRB, EFEMP2, EFHD1, EGFLAM, EGFR, EGR1, ELL2, EMILIN1, ENPEP, EPHA3, EPHX1, EPS8, ERRFI1, F10, FADS2, FADS3, FAIM, FAM13C, FAM162B, FAT1, FBLIM1, FBLN1, FBN1, FBXO17, FGF10, FGF7, FHL1, FHL2, FHL5, FILIP1L, FKBP10, FLNA, FMOD, FOXC2, FST, FSTL1, FSTL3, FXYD1, GALNT16, GEM, GGT5, GJA4, GLIPR1, GLIPR2, GLIS3, GLUL, GPC1, GPC3, GPM6B, GPNMB, GPR176, GPRC5A, GPX3, GSTM3, GSTM5, GUCY1A1, GUCY1A2, GUCY1B1, H2AJ, HEYL, HGF, HIC1, HMCN2, HMOX2, HNMT, HOPX, HRC, HRH2, HSPB2, HSPB6, HSPB7, ID4, IER5L, IFITM1, IGFBP5, IGFBP6, IGFBP7, IL6, IL6R, IMMP2L, IMPDH2, INAFM1, INMT, INPP4B, IRAG1, IRX2, ISLR, ISYNA1, ITGA7, ITM2C, KANK2, KCNE4, KCNJ8, KCNK3, KHDRBS3, KIRREL1, KRT18, LAMA3, LAMA4, LAMB1, LAMC1, LDAF1, LDB3, LGALS1, LGALS3BP, LGI4, LHFPL6, LIN7A, LITAF, LMCD1, LMOD1, LONRF1, LOXL1, LPP, LRP1, LRRC17, LTBP4, LURAP1L, MAMDC2, MAML2, MAOA, MAP1A, MAP1B, MAP7D3, MAP9, MAPK10, MARVELD1, MAT2A, MEDAG, MEIS3, MFAP4, MGP, MICAL1, MITF, MMP14, MMP19, MOCS1, MPRIP, MRGPRF, MT1A, MT1E, MT1F, MT1G, MT1M, MT1X, MT2A, MTHFD2, MXRA8, MYADM, MYBBP1A, MYC, MYH11, MYL9, MYLK, MYO1B, MYOF, NABP1, NAMPT, NBL1, NCK2, NCKAP5, NDN, NDRG2, NEURL1B, NEXN, NFASC, NFATC4, NFIL3, NGFR, NID1, NIT2, NNMT, NOTCH3, NPNT, NPY1R, NR2F2, NR4A1, NR4A3, NT5C, NT5DC2, NTRK2, NTRK3, NUPR1, OLFM2, OLFML1, OLFML2B, OSMR, OSR2, PAG1, PALLD, PARD3, PARM1, PAWR, PCDH9, PCOLCE, PCSK7, PDE1A, PDE4DIP, PDE5A, PDGFA, PDGFRB, PDLIM3, PDLIM4, PEBP1, PFKP, PHLDA1, PIM1, PKDCC, PLAC9, PLAU, PLEKHA4, PLEKHH2, PLEKHH3, PLPPR4, PLTP, PMEPA1, PMM1, PMP22, PNMA1, PNRC1, PODN, PPP1R14A, PRELP, PRKG1, PRNP, PROCR, PRRX1, PRRX2, PRSS35, PTEN, PTGER1, PTGIR, PTH1R, PTPN13, RAB31, RAB34, RALGPS2, RARRES2, RASD1, RASL11A, RBPMS, RCN3, RDH5, REM1, RERG, REV3L, RGMA, RGS16, RHOBTB3, RHOQ, RND3, RPL10A, RPL12, RPLP0, RRAD, S100A4, S100A6, SAMHD1, SCN4B, SDC2, SDC4, SEC24D, SELENOM, SEMA4B, SEMA5A, SEMA6D, SERPINF1, SERPING1, SETBP1, SGCE, SGIP1, SH3PXD2A, SIGMAR1, SLC1A5, SLC39A14, SLC7A2, SLC7A5, SLIT3, SLX9, SMARCD3, SMIM3, SMOC2, SMTNL2, SNAI2, SNTA1, SOCS1, SOD3, SORBS3, SPECC1, SPRY2, SRPX, SSPN, SSTR2, STEAP4, STIM1, STON1, SUSD2, SYDE1, SYNGR1, SYNPO2, SYTL2, TAGLN, TBX15, TCEAL1, TCEAL4, TCF21, TEAD3, TENT5A, TGFB1I1, TGFBI, THBS1, THY1, TIMP1, TIMP3, TLE2, TMED3, TMEM119, TMEM176A, TMEM176B, TMEM98, TNC, TNFAIP2, TPM1, TPM2, TPPP3, TRIP6, TRNP1, TTLL7, TWIST1, TYMP, VASN, VCL, VEGFA, VEGFB, VGLL3, VMP1, WNT6, ZEB2, ZNF331, ZNF503, ZNF703

Column: Table1.xlsx-Table_S9-Barnett_PanTissue_uterine_pc
Genes (490): A1BG, ABCC9, ACTA2, ADAMTS2, ADCY3, ADGRA2, ADISSP, AHCY, AKR7A2, ALDH7A1, ALDOA, ANGPT2, ANKRD28, ANO1, ANXA5, ANXA6, AP2M1, AP3S1, APCDD1, APEX1, APOE, ARF4, ARHGAP15, ARHGDIB, ARHGEF17, ARL3, ARL5A, ARPC5, ASAH1, ATP5MF, ATP6AP2, AXL, B3GNT2, BAG2, BASP1, BEX3, BGN, BMP1, BSG, BTF3L4, C11orf96, C1R, C1S, C5orf15, CALD1, CALU, CAMK2N1, CBLN1, CBR1, CCDC102B, CCDC80, CD164, CD248, CD276, CD44, CD63, CD68, CDH6, CDK4, CEBPB, CERCAM, CETN2, CFD, CHCHD10, CHMP1B, CHMP4A, CHN1, CHPF, CHST2, CKB, CLEC11A, CNN3, COL14A1, COL15A1, COL18A1, COL1A1, COL1A2, COL21A1, COL3A1, COL4A1, COL4A2, COL5A1, COL5A2, COL5A3, COL6A1, COL6A2, COL6A3, COMT, COPE, COPG1, COPS8, COPZ1, COX4I2, COXFA4L2, CPM, CPQ, CPXM1, CRISPLD2, CSRP2, CST3, CTSB, CTSC, CTSK, CUTA, CXCL8, CYBA, DCN, DDR2, DDT, DKK1, DNPH1, DTX3, DUSP14, ECM1, ECM2, EDNRA, EEF2, EFEMP2, EFHD1, EGFL6, EGFLAM, EHD2, EIF3E, EIF4A1, EIF4E2, EIF4EBP1, ELOF1, EMC10, EMILIN2, EMP3, EMX2, ENO1, ENPEP, EPHB6, EPS8, EPSTI1, ERGIC3, FAAP20, FADS2, FAM114A1, FAM13C, FAM162B, FBLIM1, FBLN1, FGF13, FHL2, FHL5, FKBP10, FKBP2, FKBP3, FKBP7, FOS, FOXS1, FRMD3, FRZB, FSTL1, FXYD1, G0S2, GABPB1, GDI2, GEM, GGT5, GJA4, GJC1, GLIPR2, GLRX, GOLT1B, GORASP2, GPC1, GPC3, GPM6B, GPNMB, GPX7, GPX8, GSTM3, GUCY1A2, GUCY1B1, H1-0, H2AJ, HBA1, HBA2, HBG2, HDDC2, HES4, HEYL, HIC1, HIGD1B, HM13, HMGN2, HNMT, HNRNPA1, HNRNPA1L2, HOPX, HOXA10, HOXA11, HSPA2, HSPB6, IAH1, ID4, IDH2, IFI27L2, IFI6, IFIT1, IFIT3, IFITM1, IGFBP1, IGFBP2, IGFBP5, IGFBP6, IGFBP7, IMPA2, IMPDH2, INAFM1, ISG15, ISLR, ISOC2, ISYNA1, ITM2C, ITPA, JOSD2, JUN, KANK2, KCNE4, KCNJ8, KCNK6, KDELR2, KDELR3, KLF6, LAMA4, LAMB1, LAPTM4A, LDHB, LGALS1, LGALS3BP, LGI4, LHFPL6, LMNA, LOXL1, LOXL2, LRPAP1, LSM1, LTBP4, LUM, LURAP1L, LY6E, LZTS1, MAGED1, MAGED2, MAGEH1, MANBAL, MANF, MAP1A, MAP1LC3A, MARCKS, MDH1, MDK, MFGE8, MGP, MMP11, MMP14, MMP2, MORF4L2, MRGPRF, MRPL12, MRPL27, MRPL3, MRPL36, MRPL42, MTHFD2, MXRA8, MYADM, MYDGF, MYG1, MYL9, MYO1B, MZT2A, NAPA, NBEAL1, NDN, NDUFS5, NENF, NFATC4, NGF, NICOL1, NID1, NME1, NME4, NOTCH3, NPM1, NPTX2, NR2F2, NREP, NT5C, NT5DC2, NUTF2, OAF, OAS1, OAT, OAZ2, ODAD3, OLFM2, OLFML2B, OLFML3, OSR2, OSTC, P2RY14, P3H1, P3H4, P4HA2, P4HB, PAEP, PAG1, PAMR1, PARM1, PARVA, PCOLCE, PDE1A, PDGFRB, PDIA4, PDLIM2, PDZD11, PFDN4, PFDN5, PFN1, PGAM1, PGF, PHLDA1, PI15, PIM1, PIP5K1B, PLCE1, PLEKHA4, PLIN3, PLOD1, PLOD2, PLTP, PLXDC1, PMEPA1, PNMA1, POLR2F, POLR2G, POLR2J3, PPDPF, PPIB, PPM1K, PPP1R14A, PRAF2, PRDX4, PRKRA, PRRX1, PSMA4, PSMD8, PTGR1, PTK7, PTMS, PTOV1, PTP4A1, PTP4A3, PXDN, QPRT, RAB23, RAB31, RAB34, RAMP1, RANBP1, RARRES2, RASGRP2, RASL12, RBP1, RCN3, REM1, REN, RERG, RGL3, RGS10, RGS16, RGS5, RHOBTB3, RNF152, RPL10A, RPL12, RPL13A, RPL27A, RPL3, RPL31, RPL36A, RPL4, RPL7, RPLP0, RPS17, RPS2, RPS4X, RSU1, S100A4, SCCPDH, SDC2, SEC61B, SEC61G, SELENOM, SEMA5A, SERPINF1, SERPING1, SERPINH1, SEZ6L2, SGIP1, SH3PXD2A, SKA2, SLC25A6, SLC75A1, SLIT3, SMARCB1, SMOC2, SMTNL2, SNAI2, SNRPD2, SOD3, SOX4, SPARC, SPATS2L, SPCS2, SPON2, SPTSSA, SSR2, SSR3, SSR4, ST6GALNAC6, STEAP4, STMP1, SULF1, SUMF2, SUPT4H1, SYNGR1, SYNPO2, TAGLN, TAX1BP3, TCEAL4, TCEAL7, TCEAL8, TCEAL9, TENT5A, TGFB1I1, TGFBI, THBS2, THY1, TIMM13, TIMP1, TMED2, TMED3, TMED9, TMEM167A, TMEM258, TMEM45A, TMEM98, TMSB4X, TNFRSF21, TPGS1, TPI1, TPM2, TPM4, TPPP3, TRIP6, TRPC4, TRPC6, TSC22D4, TSKU, TTYH1, TUBA1A, TUBB, TUSC3, TWIST2, TXN, TYMP, UBE2E2, UGDH, UQCRC1, VASN, VCAN, VKORC1, VMP1, VPS25, VSTM4, WDR45, WFDC1, WNT6, YIF1A, ZEB2, ZNF428, ZNF516, ZNF703, ZNF90

Column: Table1.xlsx-Table_S9-Barnett_PanTissue_uterine_smc
Genes (482): A1BG, ABTB1, ACAN, ACTA2, ACTG1, ACTG2, ADAMTS5, ADAP2, ADCY3, ADGRA2, ADGRE5, ADH5, ADISSP, ADRA2A, AEBP1, AFAP1L2, AGAP1, AK1, AKAP13, AKR7A2, ALCAM, ALDOA, ALKBH7, ANGPT2, ANKRD29, ANO1, ANTXR1, ANXA6, AOC3, AP2M1, APCDD1, APEX1, ARHGAP1, ARHGEF17, ARL1, ARL3, ARPC1A, ARPC1B, ARPC5, ATP1B2, ATP5MC3, ATP8B1, AVPR1A, AXL, B3GNT2, BCAM, BGN, BMP1, BOD1L1, C11orf96, C1orf198, CACNA1C, CACNA1H, CALD1, CALU, CAMK2N1, CAMLG, CAP2, CAVIN3, CBR1, CBX6, CCDC112, CCDC3, CCDC80, CCND1, CCT2, CCT3, CCT5, CD248, CD276, CD44, CD81, CDH6, CDK6, CEBPB, CHCHD10, CHD4, CHN1, CHORDC1, CKB, CLEC11A, CLEC2D, CLMN, CNNM2, COBLL1, COL12A1, COL14A1, COL18A1, COL1A1, COL1A2, COL3A1, COL4A1, COL4A2, COL5A1, COL5A2, COL5A3, COL6A1, COL6A2, COMT, COXFA4L2, CRISPLD2, CRYAB, CSNK1E, CSPG4, CTDNEP1, CTDSPL, CTSB, CTTNBP2, CTXN1, CUTA, CUX1, CXXC5, DCTN3, DDAH2, DDR2, DDT, DEGS1, DENND2B, DHRS3, DMWD, DNAJB1, DNPH1, DUSP14, EBF1, EDNRA, EEF2, EFHD1, EGFL6, EGFLAM, EGR1, EHD2, EIF3C, EIF3CL, EIF3H, EIF3L, EIF3M, EIF4A1, EIF4E2, EMILIN1, EMX2, ENAH, ENPEP, EPHB6, EPS8, ERP29, ESR1, EVA1B, FAAP20, FADS3, FAM89B, FARP1, FAT1, FBLIM1, FGF13, FHL3, FILIP1L, FJX1, FKBP10, FKBP2, FKBP7, FLNA, FN1, FNDC1, FOS, FOSB, FOXS1, FRMD4B, FRZB, FXYD1, FZD7, G0S2, GADD45GIP1, GAMT, GCSH, GJC1, GNAS, GOLGA8A, GOLGA8B, GPC6, GPNMB, GPR20, GPRC5C, GRHPR, GUCY1A1, GUCY1A2, GUCY1B1, HCFC1R1, HDAC5, HDDC2, HDGFL2, HDLBP, HES4, HEY2, HEYL, HIGD1B, HMGN1, HOPX, HOXA10, HOXA11, HRH2, HSP90AA1, HSPA1A, HSPA1B, HSPA2, HSPB7, HTRA1, IAH1, ID4, IDH2, IER3, IER5, IER5L, IFT57, IGFBP2, IGFBP5, IGFBP7, IMPA2, IMPDH2, INAFM1, INPP4B, IRAG1, IRS1, ISLR, ISYNA1, ITGA7, ITGAV, ITM2C, JAG1, JUN, JUND, KANK2, KIRREL1, KLHL23, KRT18, LAMA3, LAMA5, LAMB1, LAMC1, LASP1, LBH, LDHB, LGALS1, LGALS3BP, LGALSL, LGI4, LIMS1, LINGO1, LMNA, LMO4, LOC102724594, LRRC10B, LTBP1, LTBP4, MAGED2, MAGEF1, MAP1A, MAP1B, MAP2K2, MAP3K20, MAP3K7CL, MAP9, MARCKS, MARVELD1, MAZ, MDH1, MDK, MEF2C, MEIS3, MFGE8, MGP, MICAL1, MIMS2, MMP11, MPRIP, MPST, MRGPRF, MRPL3, MRPL34, MRPL40, MRPS26, MSRB2, MSRB3, MT-ATP6, MT-CO1, MT-CO2, MT-CO3, MT-CYB, MT-ND1, MT-ND3, MT-ND4, MXRA8, MYADM, MYG1, MYH11, MYL9, MYLK, MYO1B, MYOM2, MZT2A, NAP1L1, NCK2, NDN, NDUFS5, NDUFV2, NET1, NEURL1B, NFASC, NFATC4, NGF, NME1, NME4, NOTCH3, NPM1, NR2F2, NRARP, NREP, NSA2, NT5C, NT5DC2, NTF3, NTRK2, NTRK3, NUDT4, OAZ2, ODC1, OLA1, OLFM2, OLFML2B, OR51E1, OSBPL9, OSTC, P2RY14, PABPC4, PARK7, PARM1, PAWR, PCOLCE, PDCD6, PDE1A, PDE3A, PDGFA, PDGFRB, PDHB, PDLIM1, PDLIM7, PEBP1, PELO, PGF, PHB2, PHLDA1, PHLDA2, PHLDB2, PHPT1, PI15, PLAC9, PLAT, PLCE1, PLEKHG3, PLEKHH3, PLTP, PLXDC1, PMEPA1, PNMA1, POLD2, POLR2J3, PPIB, PPM1K, PPP1R12A, PPP1R12B, PPP1R14B, PRRX1, PSMA5, PTEN, PTGR1, PTK2, PTK7, PTMS, PTN, PTP4A3, RAB34, RABGAP1, RACK1, RAD50, RAMP1, RASA4, RASA4B, RASL11A, RASL12, RBFOX2, RCN3, REM1, RERG, RGS5, RND3, RNF152, RPAIN, RPL10A, RPL4, RPL5, RPS2, RPS4X, RPSA, RRAD, RRAGA, RSL1D1, S100A4, SCCPDH, SDC2, SEC31A, SEC61B, SEMA5A, SERPINH1, SERPINI1, SF1, SGCA, SLC25A3, SLC25A6, SLC38A11, SLIT3, SMAP1, SMARCB1, SND1, SNRPD3, SNTA1, SNX21, SOD3, SORBS3, SOX4, SPARC, SSR2, SSR3, ST6GALNAC6, STARD4, SULF1, SYNPO2, TAGLN, TALDO1, TBL1X, TBX2, TGFB1I1, TGFB2, THBS1, THSD4, THY1, TIMM13, TMED3, TPM1, TPM2, TPPP3, TRIM28, TRIP6, TSEN34, TSPAN12, TSPAN3, TTC3, TTYH1, TUBA1A, TUBA1C, TUSC1, TWIST1, TWSG1, TXNL1, U2AF1, UBA2, UBE2E2, UBE2M, USE1, VCAN, VCL, VEGFB, VIM, VPS13D, WFDC1, XBP1, YWHAQ, ZEB2, ZFHX3, ZFTRAF1, ZNF428, ZNF516, ZNF618, ZNF703

Column: Table1.xlsx-Table_S9-Barnett_PanTissue_ven_smc
Genes (494): ABCC9, ABI3BP, ACO2, ACSS2, ACTA2, ACTB, ACTC1, ACTG2, ACTN1, ADAM33, ADCY5, ADGRD1, ADGRE5, ADGRL3, ADH5, ADRA2C, AEBP1, AGL, AHNAK2, AK4, ALDH1A1, ALDH1B1, ALDH2, ANGPTL1, ANGPTL4, ANO1, ANTXR2, ANXA6, AOC3, AOX1, ARHGAP1, ARHGAP10, ARHGEF10L, ARHGEF25, ARHGEF9, ASB2, ASPH, ATP1A2, ATP2A2, ATP2B4, ATP5F1B, ATP5F1D, ATP5MC3, ATP8B2, B3GALNT2, BAG2, BCHE, BIN1, C11orf96, C12orf75, C1R, C1S, C3orf70, CACNA1C, CACNA1H, CALD1, CALU, CAMK2G, CAP2, CASQ2, CCDC107, CCDC3, CCDC6, CCNI, CD81, CDC37L1, CELF2, CENPW, CES1, CFL2, CHCHD10, CHPT1, CHRDL1, CISD1, CITED2, CKAP4, CKB, CKMT2, CLIC4, CLSTN2, CNN1, CNN2, CNTN4, COL12A1, COL14A1, COL1A1, COL1A2, COL3A1, COL4A2, COL4A5, COL6A1, COL6A2, COL6A3, COPZ2, CORO1C, COX7A1, COXFA4, CPE, CPED1, CPQ, CPXM2, CREG1, CRTAP, CRYAB, CSGALNACT1, CSRP1, CST3, CTDSPL, CTPS1, CTSF, CTSK, CYB5R3, CYFIP2, DAB1, DACT3, DBNDD2, DCLK1, DEGS1, DENND2B, DES, DIAPH2, DIXDC1, DMD, DMPK, DNAJB5, DNPH1, DPYSL3, DST, DSTN, DTNA, DTWD1, DUSP3, DVL3, ECHDC2, EDNRA, EEF2, EFEMP1, EFEMP2, EGFR, EHBP1L1, ELN, EMD, EMILIN1, EMP3, ENAH, ERLEC1, ERRFI1, F10, FABP3, FADS2, FAM162A, FAT3, FBLIM1, FBLN1, FBXL22, FBXO32, FEM1B, FERMT2, FGF7, FHL1, FHL2, FHL3, FILIP1, FILIP1L, FLNA, FLNC, FN1, FNBP1, FRMD6, FST, FSTL1, FSTL3, FXYD1, GABARAP, GAPDH, GBP2, GLIPR1, GLIPR2, GLUL, GNG12, GPC1, GPI, GPNMB, GSTM3, GSTM4, GYG1, H2AJ, HACD1, HADH, HCFC1R1, HEBP2, HIGD2A, HMCN2, HMG20B, HOPX, HSD17B6, HSPB1, HSPB2, HSPB3, HSPB6, HSPB7, HSPB8, HTRA1, ID4, IDH2, IGFBP5, IGFBP6, IGFBP7, ILK, INHBA, INMT, INPP4B, IPO5, IPO7, IRAG1, ISLR, ITGA7, ITGA8, ITGBL1, ITM2C, ITPR1, ITSN1, JAK2, JAM3, JMJD8, JPH2, KANK1, KANK2, KCNH2, KCNMA1, KCNMB1, KHDRBS3, KIF5B, KLHL42, LAMA4, LAMC1, LDAF1, LDB3, LDHB, LDOC1, LGALS1, LGALS3BP, LMOD1, LONRF2, LOXL1, LPP, LRP1, LZTS2, MACF1, MAMDC2, MAOB, MAP1A, MAP1B, MAP3K20, MAP7D3, MARVELD1, MDH1, MFAP4, MFGE8, MGP, MICAL1, MICAL2, MITF, MMP23B, MORF4L2, MPC1, MPP7, MRAS, MRGPRF, MRPS6, MSRB1, MSRB2, MSRB3, MT-ATP8, MT-ND4L, MT-ND6, MUSTN1, MXRA7, MXRA8, MYADM, MYH10, MYH11, MYL6, MYL9, MYLK, MYO1D, MYOCD, MYOF, MYOM1, NAV2, NAXE, NBL1, NCAM1, NCS1, NDN, NDUFS5, NDUFS8, NDUFV1, NENF, NEO1, NEXN, NFIX, NID1, NIPSNAP2, NME4, NOTCH2, NPNT, NPTN, NTRK3, NUPR1, OGDH, OSR2, OXCT1, PALLD, PARM1, PARVA, PAWR, PBXIP1, PCBD1, PCDH7, PCSK7, PCYOX1, PDE4DIP, PDE5A, PDHA1, PDK3, PDLIM3, PDLIM4, PDLIM5, PDLIM7, PDZRN3, PEBP1, PFKP, PFN1, PFN2, PGM1, PGM5, PHGDH, PHLDA3, PHYHIP, PIK3R1, PKD1, PKDCC, PKM, PLEKHO1, PLIN2, PLN, PLP2, PNCK, PNMA1, PODN, PPP1R12A, PPP1R12B, PPP1R12C, PPP1R14A, PPP2R1A, PRDX2, PRDX3, PREB, PRELP, PREPL, PRKAA2, PRKACB, PRKAG2, PRKCD, PRKG1, PRNP, PRRX1, PRRX2, PRUNE2, PTCHD1, PTGDS, PTGFRN, PTGIS, PYGB, PYGM, RAB23, RAB31, RAB34, RAB9B, RAMP1, RARRES2, RASL12, RBPMS, RCAN2, RDH14, RDH5, REEP1, RERG, RGS7BP, RHOQ, ROCK1, ROCK2, RRAD, RRAS, RSPO3, RTL8C, SAMHD1, SBSPON, SCRG1, SCUBE3, SDC2, SDC4, SELENBP1, SELENOM, SERPINF1, SERPING1, SGCA, SGCB, SH3BGRL, SHROOM3, SIGMAR1, SLC20A2, SLC25A23, SLC25A3, SLC25A4, SLC29A1, SLC38A1, SLC39A13, SLC8A1, SLMAP, SLN, SMARCD3, SMOC2, SMS, SMTN, SNTA1, SNX7, SOD3, SORBS1, SPEG, SPINT2, SRF, SSC5D, SSPN, STAT5B, STEAP2, STIM1, STK38L, STON1, SULF1, SUN2, SVIL, SYNC, SYNGR1, SYNM, SYNPO2, SYTL2, TAGLN, TBL1X, TBXA2R, TCEAL1, TCEAL3, TCEAL4, TEAD3, TENT5B, TES, TGFB1I1, THBS2, TIMP2, TLE2, TLN1, TMEM176A, TMEM176B, TMEM35A, TMEM47, TMOD1, TNC, TNFRSF12A, TNS1, TP53I11, TPM1, TPM2, TRAF5, TRNP1, TSPAN2, TTLL7, TUBA1A, TUBB6, UGP2, UNC45A, UQCRC1, USP53, VASN, VCL, VEGFB, VGLL3, WDR1, WFDC2, YAP1, ZBTB47, ZNF106, ZNF580, ZYX

Column: Table1.xlsx-Table_S9-Brunner_Prostate_C1_early-activated_Fib
Genes (10): BAG2, CMBL, GNG2, LGALS3, LXN, MDK, PERP, PTGER2, RGS2, SFRP1

Column: Table1.xlsx-Table_S9-Brunner_Prostate_C2_transitioning_CAF
Genes (10): ALDH1A1, DHRS3, DRAM1, LAMA4, NABP1, PAMR1, RGS2, S1PR3, STK38, TPST1

Column: Table1.xlsx-Table_S9-Brunner_Prostate_C3_myCAF
Genes (10): CD163L1, EFHD1, EPHB1, FOXS1, HEYL, LZTS1, PDGFA, PPFIBP2, SEPTIN5, ZNF423
